Gene lists read by software from the paper's tables and supplementary files (Rummagene). Names were converted to human gene symbols, whatever the organism studied; row order is not kept.

Genes (10): CLSPN TOPBP1 MRE11 RAD50 ATR TIPIN ATRIP TIMELESS ETAA1 NBN
Column: mmc1.pdf-4-Unnamed_0
Caption: observe a statistically significant change in the number of terminating forks (Figures 1G–1I and **S1**)  Document S1. Figures S1–S7 and Tables S3 and S4

Genes (159): TBX2 E2F7 TERT CDKN2D RGCC SACK1D FHL1 PLK3 AIF1 APBB1 ADAM17 PKD2 TMEM14B PLK5 GFI1B SENP2 GJC2 ANXA1 CYP1A1 SASS6 RPTOR TM4SF5 MEPCE CCND1 TRIAP1 HYAL1 PAF1 MN1 GTSE1 CCND3 ID2 CUL4B GPR15LG FAM107A TREX1 PSME2 CDKN2C RBL1 CPAP CDK7 NANOGP8 FBXO31 MNAT1 KLF4 CDK10 CDKN2B PAGR1 PSME1 INHBA RRM1 CTDSP2 CTDSP1 DACT1 MYO16 SDE2 APC AMBRA1 EZH2 KCNA5 LSM11 BRD7 APEX1 CDKN1A CUL4A FGF10 MEN1 BID LSM10 TCIM KIF14 PRKDC DLG1 GML RB1 MTBP CRNN RFWD3 TAF1 ADAMTS1 NKX3-1 APPL1 EGFR CCL2 FBXO7 CHEK2 RPS27L CRADD PIDD1 ATP2B4 STIL PRMT2 CPSF3 ACVR1 RRM2 NACC2 INO80 RBL2 ATM GPNMB PKD1 CDK2AP2 CRLF3 RPA2 KMT2E CASP2 JADE1 TRIM39 RDX ANKRD17 PHB2 RPL26 PSME3 PML UBE2E2 MUC1 TFDP1 BCL2 CDC6 BTN2A2 CDKN1B PRAP1 SLFN11 GIGYF2 STXBP4 PTEN GLI1 FBXW7 SUSD2 ECD MBLAC1 PLCG2 ZNF655 KANK2 CCNH TP53 CCND2 CDKN2A DDRGK1 MLF1 WEE1 PTPN6 PLCB1 APPL2 EIF4G1 SOX2 WAC PLRG1 DDX3X METTL13 CTDSPL MDM2 PLK2 E2F1 CDC73 PPP2CA AKT1 DCUN1D3 CDK2 TFDP3
Column: mmc3.xlsx-Sheet1-Genes_involved_in_G1_S_phase_transition
Caption: change >1. Data represent three independent experiments. See also Figure S6 and Tables S1, **S2**  Table S2. List of genes associated with DNA replication, DNA damage repair, S-phase checkpoint signaling, S-phase progression, and G1-S phase transition obtained from Gene Ontology database, related to Figure 6

Genes (528): RAD52 HPF1 TDP2 FAM168A MTA1 POLM PRPF19 ABL1 DMAP1 XRCC1 RMI2 BRCA1 CEP164 SLX4 SHPRH CEBPG CDKN2D VPS72 RECQL WDR48 EEPD1 NOP53 TRIP12 TRRAP DHX9 CETN1 SSRP1 TEX264 SF3B3 CDCA5 CDC14B EYA1 MCMDC2 FANCM XRCC6 CPSF1 RAD21 GTF2H2C TREX1 GTF2H5 CDK2 GINS2 KAT5 MCM2 RPA3 CHAF1A RECQL5 REXO4 RNF8 WDHD1 POT1 DDX11 NSMCE2 CNOT12 EYA3 MSH5 TEX12 GTF2H2 ABRAXAS1 INO80D NEIL2 SPIDR DDB1 LIG3 ERCC2 UBE2B TWIST1 XRCC5 POLE2 MORF4L2 UBE2T KMT5B GTF2H4 ATM SETD2 XRCC4 PDS5A OTUB2 BCCIP UPF1 HMGA2 VCPIP1 DDX1 FANCC HROB CUL4A RFC2 MRGBP GTF2H3 ALKBH1 SHLD2 PCNA CHRNA4 RECQL4 POLD4 RPAIN SWI5 SPIRE2 ASCC1 UVRAG XPC TMEM161A RUVBL1 PARPBP BRIP1 INO80C MSH4 RAD54L RNF168 ACTL6A DMC1 TRIP13 TRAIP PML MCM9 MPG OTUB1 USP51 ACTR2 POLL HMGB1 RFC1 ZNF365 ZMPSTE24 MMS22L KDM2A TDP1 FMN2 MBTD1 MEIOC MCM8 CUL4B RPA4 BRCA2 TP73 PARP2 RNASEH2A SETMAR CINP UBE2N ZBTB1 NSMCE4A PCLAF ING3 RFC4 MLH1 RAD23A CETN2 RAD9B MC1R CGAS ALKBH3 APLF SMC6 APEX1 UCHL5 FAN1 MSH6 CCDC117 H2AC25 PMS2 CHEK2 DNTT BIVM PARP3 IGHMBP2 AUNIP TAOK3 KIF22 PARP4 NUDT1 MARF1 RPS3 CYREN SIRT1 PPP5C ACTR5 DTX3L FANCA ATRX TP53BP1 ZRANB3 OGG1 SLF2 CDK7 CHEK1 INIP SUMO1 HINFP TFPT INO80E EP400 PARP9 POLB FTO UBE2D3 SFPQ KHDC3L GEN1 TIGAR UBE2W RCHY1 MCM3 POLN RFC5 KDM4D EME2 SMC3 MSH3 UBE2V1 BABAM1 POLD2 BRCC3 ENDOV ASCC2 H2AX FBXW7 ZCWPW1 CHMP1A MRE11 USP47 SIRT6 PPP4R2 TOP3A MCM4 MMS19 LIG1 USP45 RRM1 BACH1 RHNO1 PSMD14 YEATS4 KASH5 DTL EPC2 ADPRS PARG PWWP3B SMARCAD1 ERCC5 POLG2 AP5S1 NBN UVSSA CDC45 RNF169 ALKBH8 UBE2A MEAF6 RBBP8 NABP2 FBXO6 RAD54B KLHL15 NUCKS1 RAD18 BTG2 PRRX1 INTS3 TTC5 XPA CENPX KIN MCM5 MEN1 NSMCE3 FANCD2 PARP1 HELB ACTB UBE2U GINS4 RAD50 BABAM2 FH MDC1 ETAA1 ERCC4 PPP4C RAD51D MUS81 WAS ATP23 SYCP1 PPP4R3B XRCC2 GTF2I UIMC1 NSMCE1 POGZ FANCL NIPBL COMMD1 RAD23B CDK9 TP53 RAD51 FBH1 POLR2I REV1 EXD2 TAOK1 WRAP53 POLA1 ERCC6L UBE2V2 TENT4A UNG ZBTB7A MGME1 TRIM28 ACTR8 MCM6 USP28 DCLRE1B SPIRE1 MCM7 RAD51AP1 USP43 FIGNL1 BLM NEIL1 UBR5 HUS1 RFWD3 RTEL1 CDC5L ATR MCRS1 UHRF1 GGN DNA2 ALKBH2 RRM2B JMY SUPT16H MORF4L1 WRNIP1 EYA4 EGFR PHF21A ATXN3 RNF138 ZFYVE26 PTTG1 TERF2IP MNAT1 TONSL SMUG1 POLDIP2 APEX2 RUVBL2 APTX RAD21L1 EYA2 RFC3 SIRT7 PNKP HMGB2 USP7 PDS5B DDB2 NEIL3 HDAC10 HSF2BP STUB1 FAAP24 ERCC8 FANCB PAGR1 CDC7 POLK MLH3 NPAS2 POLH TEX15 SETX TDG TERF2 SWSAP1 REC8 PARP10 SEM1 XAB2 INO80B ASF1A USP1 ANKLE1 PAXX POLQ INO80 RIF1 TIMELESS WRN LIG4 MGMT CDK1 PMS1 SHLD3 TNP1 RNF111 VCP PAXIP1 FOXM1 FZR1 SAMHD1 KDM1A BRD8 PRKDC IFFO1 ATRIP RAD51B CHAF1B REV3L USP3 CENPS AXIN2 SPATA22 PRIMPOL PRDM9 UFL1 SMG1 KMT5C WDR33 TOPBP1 FEN1 PSME4 SLF1 FUS PRKCG TREX2 SPO11 RAD51AP2 CSNK1E AP5Z1 ZSWIM7 SLC30A9 RPA1 POLG RBX1 CLSPN MAD2L2 USP10 NFRKB PARK7 ESCO2 NPM1 FGF10 DEK RAD51C MBD4 EXO5 XRCC3 EME1 RMI1 EID3 PIAS4 ARID2 HDGFL2 FANCI DOT1L GCNA RAD1 KAT7 POLD3 HERC2 OOEP RPA2 RAD17 SMCHD1 ERCC1 CHD1L HUS1B NTHL1 FAM111A PALB2 ERCC3 ASCC3 EXO1 HMCES SMC5 FAAP20 DCLRE1A SFR1 MUTYH PRMT6 SLX1A RAD9A PWWP3A YY1 POLE SPRTN SMARCAL1 POLD1 UBQLN4 MEIOB HUWE1 EPC1 NONO MRNIP TICRR NHEJ1 MAGEF1 RNF113A EMSY NABP1 DCLRE1C FANCG POLI PIF1 SMC1A GTF2H1 BOD1L1 ERCC6 MSH2 CIB1 HELQ ERCC6L2 HSF1 RCOR1 GADD45A RADX BRME1 NSD2 NUDT16L1 SHLD1 TFIP11
Column: mmc3.xlsx-Sheet1-Genes_involved_in_DNA_repair

Genes (52): RAD9A TP53BP1 GEN1 MUS81 CLSPN ETAA1 TICRR TP53 RFWD3 EME1 CEP63 CDC45 RAD17 BRCA1 ORC1 EME2 H2AX PROX1 DNA2 EIF2AK4 CDT1 HUS1B DTL TREX1 MRE11 DONSON XRCC3 RPA2 CDK1 CDC6 ZMPSTE24 TOPBP1 ATR ZNF830 FBH1 NBN CDK5RAP2 SDE2 NAE1 CDK2 HMGA2 RAD9B PLK2 HUS1 SETMAR RPA4 CHEK1 BLM THOC1 TIPIN TIMELESS SLX4
Column: mmc3.xlsx-Sheet1-Genes_involved_in_S_phase_checkpoint

Genes (418): UPF1 DNAJC2 STOML2 H2AX ATRX GAS6 APOBEC3A MORC2 CTBP2 CPAP TTF1 NT5M BCL2 INO80D CENPP DUT TOP2B IFI27 MEAF6 RFC3 BAZ1B POLB RBMS1 LIG1 INO80E TERF1 DNA2 NOTCH1 JADE3 RUVBL1 LTF GEN1 USP37 CDK9 ITGB3BP HMCES S100A11 UCN EIF2AK2 ANKRD17 CDAN1 FKBP6 ZNFX1 ZMPSTE24 NUP62 WIZ CD28 PDS5A WAPL MCM10 PPP2R1A CHTF18 ENPP7 CDK1 CCNE2 RAD51D APOBEC3G VCP PARP10 INO80C RFC1 INPP5K TREX1 SSBP1 DDX23 ACTR5 CCNK CHEK1 RRM2 XRCC3 CHRAC1 PLK2 POLD1 CETN1 DTL STN1 SDE2 EIF2AK4 SENP2 TNF SMARCA5 CDK5RAP2 POLH H3-3A XRCC2 PURA RAD51B NFRKB GINS1 HSPA8 POLG2 POLA2 NAP1L1 RUVBL2 AICDA RFC2 MCM3 TRIM37 APOBEC3B LIG3 REPIN1 RAD9A EME1 TFPT MCMDC2 RRM2B OBI1 HUS1B OOEP DNAJA3 SMARCAD1 CDC42 HIRA IFI16 MUS81 UHRF1 ZBED1 APOBEC3D EHMT2 PRIMPOL TRIM28 ESCO1 HMGA1 ACTL6A BLM NFIB POLK PCLAF FBH1 SLX4 LIG4 DBF4 EGFR BOD1L1 CTC1 PCBP2 NR5A2 RAD23A MCRS1 POLI ASF1B CDK2 ING4 SIRT7 IPO4 TRAIP DDX3X BAZ1A MCM2 MRE11 TP53BP1 APOBEC3H RBBP7 DDX21 GLI2 CXCL8 IGHMBP2 ORC2 RAD21 BRCA2 ALYREF MCM9 UCHL5 TOPBP1 POLD3 CDT1 PROX1 KPNA6 FANCM CIZ1 OIP5 BCAR3 TONSL CHTF8 ID3 PRIM1 PRKN TICRR OASL TERF2 NUCKS1 BANF1 ZBTB38 PCNA RFWD3 MPHOSPH8 POLE2 CEP63 E4F1 MAS1 BCL6 PLSCR1 HCFC1 HELB EXD2 MCM8 TOP1MT FYRD1 ORC5 RPA4 MAVS CDC7 RAD9B NASP JADE2 ZGRF1 HUS1 CENPW ORC1 DHX9 DSCC1 DEK H3C1 SETMAR REV3L ZNF365 CHAF1B HMGA2 RMI1 IFIT5 GMNC GINS3 TOP2A PPIA PTMS FEN1 SLPI FANCB DACH1 KCTD13 MCM4 ORC3 RNASEH1 SSRP1 MCMBP EME2 SMARCB1 INO80 MGME1 CCNE1 FAF1 MCM7 MCM6 LAMTOR5 THOC1 LRWD1 LPIN1 CTBP1 SIN3A DTD1 GMNN FBXO5 ZRANB3 FAM111A ETAA1 WRN GINS4 ADAR WDR18 ADRA2A DDX11 FMR1 PPP2CA ING5 SRPK1 ATR CORT EGF ESCO2 UBE2B ISG20 ORC4 ATAD5 DMAP1 TSPYL2 ZNF830 TIPIN POLD4 POLG MCIDAS TIMELESS RBM14 PRIM2 ENDOG BRPF3 SMC3 SET TNIP1 METTL4 ACVRL1 NFIA ZMIZ2 RAD51 KAT2B UBN1 BRCA1 TASOR CLSPN TRIM6 KHDC3L TOP1 NPM1 CDC6 RAD18 CNOT7 TWNK NIPBL EREG REC8 SUPT16H XRCC1 RRM1 POLE3 RECQL APOBEC3F HCRT DBF4B ATF1 MIS18A RPAIN PPID RAD17 KIN SETDB1 E2F8 CDC34 MAPK8 TNFAIP1 PPARA SAMHD1 RBBP4 RADX RPA1 PNKP POLQ GINS2 E2F7 PCBP1 KAT7 CINP WDHD1 CDC45 RECQL4 YY1 REV1 DNMT1 STRA8 RESF1 SMARCAL1 CETN2 NUGGC DONSON CDK2AP1 IFNB1 ASF1A RTF2 DDB1 ZC3H12A HSPD1 GTPBP4 PHB1 NAE1 RFC4 NFIC NPM2 RNASEL RPA2 RPA3 GDF2 CCNA2 ACTR8 NOC3L MMS22L RMI2 ZPR1 NBN RTEL1 TP53 JADE1 SRPK2 ILF3 PIF1 UBN2 CABIN1 CENPS TRIM38 POLN POLE POLD2 GLI1 POLL SLFN11 HTATSF1 TEX264 HJURP KAT2A CCDC88A RBBP6 HAT1 CENPX MCM5 WRNIP1 PPIE RAD51C CHAF1A RAD21L1 POLA1 RECQL5 RNASEH2A POLE4 RFC5 NFIX APOBEC3C ORC6 IFIH1 GRWD1 INO80B FAM111B
Column: mmc3.xlsx-Sheet1-Genes_involved_in_DNA_replication

Paper: PMC10291475
